Source: Rummagene, which extracts columns of genes from supplementary tables. Genes are given as human symbols even where the study used another organism, and not in the table's order.

Genes (11): B3GAT1, CD14, NCAM1, CD19, FCGR3B, KLRC2, CD8A, IL7R, CCR7, CD4, CD38
Column: v1.xml-Table_2-SPECIFICITY

Paper: PMC4457440
